Paper: PMC8508892
Gene lists read by software from the paper's tables and supplementary files (Rummagene). Names were converted to human gene symbols, whatever the organism studied; row order is not kept.

Column: ijms-22-10674.nxml--TSG
Caption: of silencing in melanomas (see text). The characteristics of each study are summarized in **Table 1**  Bona fide tumor suppressor genes methylated in melanomaWFDC1RASSF1ARASSF8RASSF6SOCS1Cell growth ↑ Apoptosis ↓TSPYCYBAMTA2MX1RPL37AHSPB1SYKTumor growth ↑Migration ↑Invasion ↑Proliferation ↑Senescence ↓CDH13CDH1TRIM16Radial migration↑Proliferation ↑Tumor growth ↑Metastasis ↑RUNX3Proliferation ↑ Tumor growth ↑APCMAPK13RARβAGTR1SERPINB514-3-3σTCF21SPINT2
Genes (21): AGTR1, APC, CDH1, CDH13, CYBA, HSPB1, MAPK13, MTA2, MX1, RASSF1, RASSF6, RASSF8, RPL37A, RUNX3, SERPINB5, SOCS1, SPINT2, SYK, TCF21, TRIM16, WFDC1
